Source: Rummagene, which extracts columns of genes from supplementary tables. Genes are given as human symbols even where the study used another organism, and not in the table's order.

Genes (8): C12orf57 C2 C3 C4A C5 C6 C7 C9
Column: v1.xml-Table_4-Index

Genes (11): ATP5PF F10 F11 F12 F2 F3 F5 F7 F8 F9 MAMLD1
Column: v1.xml-Table_5-Index

Genes (67): ADPRH AHSG AOC3 AOX1 APOL2 ATRN B4GALT1 BMP2 C3AR1 CARD18 CCL17 CCL18 CCL21 CCL23 CCL26 CCL8 CD163 CDO1 CEBPB CFH CFHR1 CFHR5 CHST1 CX3CL1 CXCL13 CXCR4 CYP4F11 F2 FPR2 GPR68 HDAC9 IL1RAP IL36A IRAK2 LTB4R MEFV MGLL MMP25 NDST1 NFAM1 NFATC3 NFATC4 NMI NOD1 NOX4 NR3C1 ORM1 ORM2 PLA2G4C PROCR PTAFR S1PR3 SAA1 SAA4 SERPINA3 SERPINF2 SIGLEC1 STAB1 STAT3 TF TIRAP TLR10 TLR2 TLR7 TLR8 TLR9 VPS45
Column: v1.xml-Table_7-Gene_name

Paper: PMC3402908
